Paper: PMC11634769 (part 1 of 3)
Source: Rummagene, which extracts columns of genes from supplementary tables. Genes are given as human symbols even where the study used another organism, and not in the table's order.

Column: 44161_2024_567_MOESM3_ESM.xlsx-ST_1-Supplementary_Table_1_Description_of_the_Olink_Explore_1536_proteins_included_in_the_present_study; 44161_2024_567_MOESM3_ESM.xlsx-ST_2-Supplementary_Table_2_Missing_protein_measurements_among_the_included_participants
Genes (1454): AARSD1, ABHD14B, ABL1, ACAA1, ACAN, ACE2, ACOX1, ACP5, ACP6, ACTA2, ACTN4, ACVRL1, ACY1, ADA, ADA2, ADAM15, ADAM22, ADAM23, ADAM8, ADAMTS13, ADAMTS15, ADAMTS16, ADAMTS8, ADCYAP1R1, ADGRB3, ADGRE2, ADGRE5, ADGRG1, ADGRG2, ADH4, ADM, AFP, AGER, AGR2, AGR3, AGRN, AGRP, AGXT, AHCY, AHSP, AIF1, AIFM1, AK1, AKR1B1, AKR1C4, AKT1S1, AKT3, ALCAM, ALDH1A1, ALDH3A1, ALPP, AMBN, AMBP, AMFR, AMIGO2, AMN, AMY2A, AMY2B, ANG, ANGPT1, ANGPT2, ANGPTL1, ANGPTL2, ANGPTL3, ANGPTL4, ANGPTL7, ANKRD54, ANPEP, ANXA10, ANXA11, ANXA3, ANXA4, ANXA5, AOC1, AOC3, APBB1IP, APEX1, APLP1, APOH, APOM, APP, APRT, AREG, ARG1, ARHGAP1, ARHGAP25, ARHGEF12, ARID4B, ARNT, ARSA, ARSB, ART3, ARTN, ASAH2, ASGR1, ATF2, ATG4A, ATOX1, ATP5IF1, ATP5PO, ATP6AP2, ATP6V1D, ATP6V1F, ATXN10, AXIN1, AXL, AZU1, B4GALT1, B4GAT1, BACH1, BAG3, BAG6, BAIAP2, BAMBI, BANK1, BAX, BCAM, BCAN, BCL2L11, BCR, BGN, BID, BIN2, BIRC2, BLMH, BLVRB, BMP4, BMP6, BOC, BPIFB1, BRK1, BSG, BST1, BST2, BTC, BTN2A1, BTN3A2, C19orf12, C1QA, C1QTNF1, C2, C2CD2L, C4BPB, CA1, CA11, CA12, CA13, CA14, CA2, CA3, CA4, CA5A, CA6, CA9, CALB1, CALB2, CALCA, CALCOCO1, CAMKK1, CANT1, CAPG, CARHSP1, CASP1, CASP10, CASP2, CASP3, CASP8, CBLIF, CBLN4, CC2D1A, CCDC80, CCL11, CCL13, CCL14, CCL15, CCL16, CCL17, CCL18, CCL19, CCL2, CCL20, CCL21, CCL22, CCL23, CCL24, CCL25, CCL26, CCL27, CCL28, CCL3, CCL4, CCL5, CCL7, CCL8, CCN1, CCN2, CCN3, CCN4, CCN5, CCS, CCT5, CD109, CD14, CD160, CD163, CD164, CD177, CD1C, CD200, CD200R1, CD207, CD209, CD22, CD244, CD27, CD274, CD276, CD28, CD2AP, CD300C, CD300E, CD300LF, CD300LG, CD302, CD33, CD34, CD38, CD4, CD40, CD40LG, CD46, CD48, CD5, CD55, CD58, CD59, CD6, CD63, CD69, CD70, CD74, CD79B, CD83, CD84, CD8A, CD93, CD99, CD99L2, CDC27, CDC37, CDCP1, CDH1, CDH15, CDH17, CDH2, CDH3, CDH5, CDH6, CDHR1, CDHR2, CDHR5, CDKN1A, CDKN2D, CDNF, CDON, CDSN, CEACAM1, CEACAM21, CEACAM3, CEACAM5, CEACAM8, CEBPB, CELA3A, CEP164, CEP20, CEP43, CEP85, CERT1, CES1, CES2, CES3, CETN2, CFC1, CGA, CGREF1, CHAC2, CHEK2, CHGB, CHI3L1, CHIT1, CHL1, CHMP1A, CHRDL1, CHRDL2, CIAPIN1, CKAP4, CLC, CLEC10A, CLEC11A, CLEC14A, CLEC1A, CLEC1B, CLEC4A, CLEC4C, CLEC4D, CLEC4G, CLEC5A, CLEC6A, CLEC7A, CLIP2, CLMP, CLPP, CLPS, CLSPN, CLSTN1, CLSTN2, CLTA, CLUL1, CNDP1, CNPY2, CNPY4, CNST, CNTN1, CNTN2, CNTN3, CNTN4, CNTN5, CNTNAP2, COL18A1, COL1A1, COL4A1, COL6A3, COL9A1, COLEC12, COMP, COMT, COPE, CORO1A, COX5B, CPA1, CPA2, CPB1, CPE, CPM, CPPED1, CPVL, CPXM1, CR2, CRACR2A, CRADD, CREG1, CRELD2, CRH, CRHBP, CRHR1, CRIM1, CRIP2, CRIPTO, CRISP2, CRKL, CRLF1, CRNN, CRTAC1, CRTAM, CRX, CSF1, CSF2RA, CSF3, CST3, CST5, CST6, CST7, CSTB, CTF1, CTRB1, CTRC, CTSB, CTSC, CTSD, CTSF, CTSH, CTSL, CTSO, CTSS, CTSV, CTSZ, CX3CL1, CXADR, CXCL1, CXCL10, CXCL11, CXCL12, CXCL13, CXCL14, CXCL16, CXCL17, CXCL3, CXCL5, CXCL6, CXCL8, CXCL9, DAB2, DAG1, DAPP1, DARS1, DBI, DBNL, DCBLD2, DCN, DCTN1, DCTN2, DCTN6, DCTPP1, DCXR, DDAH1, DDC, DDR1, DECR1, DFFA, DGKZ, DIABLO, DKK1, DKK3, DKK4, DKKL1, DLK1, DLL1, DNAJA2, DNAJB1, DNAJB8, DNER, DNMBP, DNPH1, DOK2, DPEP1, DPEP2, DPP10, DPP4, DPP6, DPP7, DPT, DPY30, DRAXIN, DRG2, DSC2, DSG2, DSG3, DSG4, DTX3, DUOX2, DUSP3, EBAG9, ECE1, EDA2R, EDAR, EDIL3, EFEMP1, EFNA1, EFNA4, EGF, EGFL7, EGFR, EGLN1, EIF4B, EIF4EBP1, EIF4G1, EIF5A, ELOA, ENAH, ENG, ENO1, ENO2, ENPP2, ENPP5, ENPP7, ENTPD2, ENTPD5, ENTPD6, EPCAM, EPHA1, EPHA10, EPHA2, EPHB4, EPHB6, EPHX2, EPO, EPS8L2, ERBB2, ERBB3, ERBB4, ERBIN, EREG, ERP44, ESAM, ESM1, EZR, F11R, F2R, F3, F7, F9, FABP1, FABP2, FABP4, FABP5, FABP6, FABP9, FADD, FAM3B, FAM3C, FAP, FAS, FASLG, FBP1, FCAR, FCER2, FCGR2A, FCGR2B, FCGR3B, FCN2, FCRL1, FCRL2, FCRL3, FCRL5, FCRL6, FCRLB, FEN1, FES, FETUB, FGF19, FGF2, FGF21, FGF23, FGF5, FGFBP1, FGFR2, FGR, FHIT, FIS1, FKBP1B, FKBP4, FKBP5, FKBP7, FLI1, FLRT2, FLT1, FLT3, FLT3LG, FLT4, FMNL1, FMR1, FOLR1, FOLR2, FOLR3, FOSB, FOXO1, FOXO3, FRZB, FST, FSTL3, FUCA1, FURIN, FUS, FUT8, FXN, FXYD5, FYB1, GAL, GALNT10, GALNT2, GALNT3, GALNT7, GAS6, GBP2, GBP4, GCG, GCNT1, GDF15, GDF2, GDNF, GFAP, GFER, GFOD2, GFRA1, GFRA2, GFRA3, GGA1, GGH, GGT1, GGT5, GH1, GH2, GHRHR, GHRL, GKN1, GLB1, GLO1, GLOD4, GLRX, GLT8D2, GMPR, GNE, GNLY, GOLM2, GOPC, GP1BA, GP2, GP6, GPA33, GPC1, GPC5, GPKOW, GPNMB, GPR37, GRAP2, GRK5, GRN, GRPEL1, GSAP, GSTA1, GSTA3, GSTP1, GUCA2A, GUSB, GYS1, GZMA, GZMB, GZMH, HAGH, HAO1, HARS1, HAVCR1, HAVCR2, HBEGF, HBQ1, HCLS1, HDGF, HEBP1, HEXIM1, HGF, HGS, HK2, HLA-DRA, HLA-E, HMBS, HMOX1, HMOX2, HNMT, HNRNPK, HPCAL1, HPGDS, HS3ST3B1, HS6ST1, HSD11B1, HSP90B1, HSPA1A, HSPB1, HSPB6, HSPG2, HTRA2, HYAL1, HYOU1, ICA1, ICAM1, ICAM2, ICAM3, ICAM4, ICAM5, ICOSLG, IDI2, IDS, IDUA, IFNG, IFNGR1, IFNGR2, IFNL1, IFNLR1, IGF1R, IGF2R, IGFBP1, IGFBP2, IGFBP3, IGFBP4, IGFBP6, IGFBP7, IGFBPL1, IGSF3, IGSF8, IKBKG, IKZF2, IL10, IL10RA, IL10RB, IL11, IL12B, IL12RB1, IL13, IL13RA1, IL15, IL15RA, IL16, IL17A, IL17C, IL17D, IL17F, IL17RA, IL17RB, IL18, IL18BP, IL18R1, IL18RAP, IL19, IL1A, IL1B, IL1R1, IL1R2, IL1RAP, IL1RN, IL2, IL20, IL20RA, IL22RA1, IL24, IL2RA, IL2RB, IL32, IL33, IL33R, IL34, IL36R, IL3RA, IL4, IL4R, IL5, IL5RA, IL6, IL6R, IL6ST, IL7, IL7R, ILKAP, IMPA1, ING1, INHBC, INPP1, INPPL1, IPCEF1, IQGAP2, IRAG2, IRAK1, IRAK4, ISLR2, ISM1, ITGA11, ITGA5, ITGA6, ITGAM, ITGAV, ITGB1, ITGB1BP1, ITGB1BP2, ITGB2, ITGB5, ITGB6, ITGB7, ITIH3, ITM2A, IVD, JAM2, JCHAIN, JUN, KAZALD1, KCNIP4, KDR, KEL, KIFBP, KIR2DL3, KIR3DL1, KIRREL2, KIT, KITLG, KLB, KLK1, KLK10, KLK11, KLK12, KLK13, KLK14, KLK4, KLK6, KLK8, KLRB1, KLRD1, KRT14, KRT18, KRT19, KRT5, KYAT1, KYNU, L1CAM, LACTB2, LAG3, LAIR1, LAIR2, LAMA4, LAMP2, LAMP3, LAP3, LAT, LAT2, LAYN, LBP, LBR, LCN2, LDLR, LEFTY2, LEP, LEPR, LGALS1, LGALS3, LGALS4, LGALS8, LGALS9, LGMN, LHB, LHPP, LIF, LIFR, LILRA2, LILRA5, LILRB1, LILRB2, LILRB4, LILRB5, LPCAT2, LPL, LPO, LRIG1, LRP1, LRP11, LRPAP1, LRRC25, LRRN1, LSM1, LSP1, LTA, LTA4H, LTBP2, LTBP3, LTBR, LTO1, LXN, LY6D, LY75, LY9, LY96, LYAR, LYN, LYPD1, LYPD3, LYPD8, MAD1L1, MAEA, MAGED1, MANF, MANSC1, MAP2K6, MAP3K5, MAP4K5, MAPK9, MAPT, MARCO, MASP1, MATN2, MATN3, MAVS, MAX, MB, MCAM, MCFD2, MDGA1, MDK, MED18, MEGF10, MEGF9, MEP1B, MEPE, MERTK, MESD, MET, METAP1, METAP1D, METAP2, MFAP3, MFAP5, MFGE8, MGLL, MGMT, MIA, MIF, MILR1, MITD1, MLN, MME, MMP1, MMP10, MMP12, MMP13, MMP3, MMP7, MMP8, MMP9, MNDA, MOG, MPHOSPH8, MPI, MPIG6B, MPO, MRPL46, MSLN, MSMB, MSR1, MSRA, MSTN, MTPN, MUC13, MUC16, MVK, MYO9B, MYOC, MZB1, MZT1, NAAA, NADK, NAMPT, NBL1, NBN, NCAM1, NCAM2, NCAN, NCF2, NCK2, NCLN, NCR1, NCS1, NDRG1, NDUFS6, NECTIN2, NECTIN4, NEFL, NELL1, NELL2, NFASC, NFATC1, NFATC3, NFKBIE, NGF, NID1, NID2, NINJ1, NME3, NMNAT1, NOMO1, NOS1, NOS3, NOTCH1, NOTCH3, NPDC1, NPM1, NPPB, NPPC, NPTN, NPTX1, NPTXR, NPY, NRCAM, NRP1, NRP2, NRTN, NSFL1C, NT5C3A, NT5E, NTF3, NTF4, NTRK2, NTRK3, NUB1, NUCB2, NUDC, NUDT2, NUDT5, NXPH1, OBP2B, ODAM, OGFR, OGN, OLR1, OMD, OMG, OPTC, OSCAR, OSM, OSMR, OXT, P4HB, PADI2, PADI4, PAEP, PAG1, PAK4, PAM, PAMR1, PAPPA, PARK7, PARP1, PBLD, PCDH1, PCDH17, PCOLCE, PCSK9, PDCD1, PDCD1LG2, PDCD5, PDCD6, PDGFA, PDGFB, PDGFC, PDGFRA, PDGFRB, PDLIM7, PDP1, PEAR1, PEBP1, PECAM1, PFDN2, PFKFB2, PGF, PGLYRP1, PHOSPHO1, PI3, PIGR, PIK3AP1, PIK3IP1, PILRA, PILRB, PKLR, PLA2G10, PLA2G15, PLA2G1B, PLA2G2A, PLA2G4A, PLA2G7, PLAT, PLAU, PLAUR, PLIN1, PLIN3, PLPBP, PLTP, PLXDC1, PLXNA4, PLXNB2, PLXNB3, PM20D1, PMVK, PNLIPRP2, PNPT1, PODXL, PODXL2, POLR2F, PON2, PON3, PPCDC, PPIB, PPM1A, PPME1, PPP1R12A, PPP1R2, PPP1R9B, PPP3R1, PPY, PQBP1, PRCP, PRDX1, PRDX3, PRDX5, PRDX6, PREB, PRELP, PRKAB1, PRKAR1A, PRKCQ, PRKRA, PRL, PROC, PROK1, PRSS2, PRSS27, PRSS8, PRTFDC1, PRTG, PRTN3, PSG1, PSIP1, PSMA1, PSMD9, PSME1, PSME2, PSMG3, PSPN, PSRC1, PTEN, PTGDS, PTH1R, PTK7, PTN, PTPN1, PTPN6, PTPRF, PTPRM, PTPRN2, PTPRS, PTS, PTX3, PVALB, PVR, PXN, QDPR, QPCT, RAB37, RAB6A, RAB6B, RABEPK, RABGAP1L, RAD23B, RANGAP1, RARRES1, RARRES2, RASA1, RASSF2, RBKS, RBP2, RBP5, RCOR1, REG1A, REG1B, REG3A, REG4, RELT, REN, RET, RETN, RGMA, RGMB, RGS8, RHOC, RIGI, RILP, RNASE3, RNASET2, RNF41, ROBO1, ROBO2, ROR1, RP2, RRM2, RRM2B, RSPO1, RSPO3, RTBDN, RTN4R, RUVBL1, RWDD1, S100A11, S100A12, S100A16, S100A4, S100P, SAMD9L, SCAMP3, SCARA5, SCARB1, SCARB2, SCARF1, SCARF2, SCG2, SCG3, SCGB1A1, SCGB3A2, SCGN, SCLY, SCP2, SCRN1, SDC1, SDC4, SELE, SELP, SELPLG, SEMA3F, SEMA4C, SEMA4D, SEMA7A, SEPTIN9, SERPINA11, SERPINA12, SERPINA9, SERPINB1, SERPINB5, SERPINB6, SERPINB8, SERPINB9, SERPINE1, SESTD1, SETMAR, SEZ6L, SEZ6L2, SF3B4, SFRP1, SFTPA1, SFTPA2, SFTPD, SH2B3, SH2D1A, SHMT1, SIAE, SIGLEC1, SIGLEC10, SIGLEC15, SIGLEC5, SIGLEC6, SIGLEC7, SIGLEC9, SIRPA, SIRPB1, SIRT2, SIRT5, SIT1, SKAP1, SKAP2, SLAMF1, SLAMF6, SLAMF7, SLAMF8, SLC16A1, SLC27A4, SLC39A14, SLC39A5, SLIT2, SLITRK2, SLITRK6, SMAD1, SMAD5, SMARCA2, SMOC1, SMOC2, SMPD1, SMPDL3A, SNAP23, SNAP29, SNCG, SNX9, SOD1, SOD2, SORCS2, SORD, SORT1, SOST, SPARC, SPARCL1, SPINK1, SPINK4, SPINK5, SPINK6, SPINT1, SPINT2, SPOCK1, SPON1, SPON2, SPP1, SPRY2, SRC, SRP14, SRPK2, SSB, SSC4D, SSC5D, ST3GAL1, ST6GAL1, STAMBP, STAT5B, STC1, STC2, STIP1, STK11, STK24, STK4, STX16, STX4, STX6, STX8, STXBP3, SUGT1, SULT1A1, SULT2A1, SUMF2, SUSD1, SUSD2, TACC3, TACSTD2, TAFA5, TANK, TARBP2, TBC1D17, TBC1D23, TBC1D5, TBCB, TBCC, TBL1X, TCL1A, TCL1B, TCN2, TDRKH, TEK, TFF1, TFF2, TFF3, TFPI, TFPI2, TFRC, TGFA, TGFB1, TGFBI, TGFBR2, TGFBR3, TGM2, THBD, THBS2, THBS4, THOP1, THPO, THY1, TIA1, TIE1, TIGAR, TIMD4, TIMP1, TIMP3, TIMP4, TINAGL1, TJAP1, TLR3, TMPRSS15, TMPRSS5, TMSB10, TNC, TNF, TNFAIP8, TNFRSF10A, TNFRSF10B, TNFRSF10C, TNFRSF11A, TNFRSF11B, TNFRSF12A, TNFRSF13B, TNFRSF13C, TNFRSF14, TNFRSF19, TNFRSF1A, TNFRSF1B, TNFRSF21, TNFRSF4, TNFRSF6B, TNFRSF8, TNFRSF9, TNFSF10, TNFSF11, TNFSF12, TNFSF13, TNFSF13B, TNFSF14, TNNI3, TNR, TNXB, TP53, TP53INP1, TPMT, TPP1, TPPP3, TPSAB1, TPT1, TRAF2, TREM2, TREML2, TRIAP1, TRIM21, TRIM5, TSHB, TSLP, TSPAN1, TST, TXLNA, TXNDC15, TXNDC5, TXNRD1, TYMP, TYRO3, UBAC1, ULBP2, UMOD, USO1, USP8, UXS1, VAMP5, VASH1, VASN, VAT1, VCAM1, VCAN, VEGFA, VEGFC, VEGFD, VIM, VMO1, VNN2, VPS37A, VPS53, VSIG4, VSIR, VSTM1, VSTM2L, VTA1, VTCN1, VWA1, VWC2, VWF, WARS1, WAS, WASF1, WASF3, WFDC12, WFDC2, WFIKKN1, WFIKKN2, WIF1, WNT9A, WWP2, XCL1, XG, XPNPEP2, XRCC4, YES1, YTHDF3, ZBTB16, ZBTB17

Column: 44161_2024_567_MOESM3_ESM.xlsx-ST_1-Unnamed_5
Genes (1469): AARSD1, ABHD14B, ABL1, ACAA1, ACAN, ACE2, ACOX1, ACP5, ACP6, ACTA2, ACTN4, ACVRL1, ACY1, ADA, ADA2, ADAM15, ADAM22, ADAM23, ADAM8, ADAMTS13, ADAMTS15, ADAMTS16, ADAMTS8, ADCYAP1R1, ADGRB3, ADGRE2, ADGRE5, ADGRG1, ADGRG2, ADH4, ADM, AFP, AGER, AGR2, AGR3, AGRN, AGRP, AGXT, AHCY, AHSP, AIF1, AIFM1, AK1, AKR1B1, AKR1C4, AKT1S1, AKT3, ALCAM, ALDH1A1, ALDH3A1, ALPP, AMBN, AMBP, AMFR, AMIGO2, AMN, AMY2A, AMY2B, ANG, ANGPT1, ANGPT2, ANGPTL1, ANGPTL2, ANGPTL3, ANGPTL4, ANGPTL7, ANKRD54, ANPEP, ANXA10, ANXA11, ANXA3, ANXA4, ANXA5, AOC1, AOC3, APBB1IP, APEX1, APLP1, APOH, APOM, APP, APRT, AREG, ARG1, ARHGAP1, ARHGAP25, ARHGEF12, ARID4B, ARNT, ARSA, ARSB, ART3, ARTN, ASAH2, ASGR1, ATF2, ATG4A, ATOX1, ATP5IF1, ATP5PO, ATP6AP2, ATP6V1D, ATP6V1F, ATXN10, AXIN1, AXL, AZU1, B4GALT1, B4GAT1, BACH1, BAG3, BAG6, BAIAP2, BAMBI, BANK1, BAX, BCAM, BCAN, BCL2L11, BCR, BGN, BID, BIN2, BIRC2, BLMH, BLVRB, BMP4, BMP6, BOC, BPIFB1, BRK1, BSG, BST1, BST2, BTC, BTN2A1, BTN3A2, C19orf12, C1QA, C1QTNF1, C2, C2CD2L, C4BPB, CA1, CA11, CA12, CA13, CA14, CA2, CA3, CA4, CA5A, CA6, CA9, CALB1, CALB2, CALCA, CALCOCO1, CAMKK1, CANT1, CAPG, CARHSP1, CASP1, CASP10, CASP2, CASP3, CASP8, CBLIF, CBLN4, CC2D1A, CCDC80, CCL11, CCL13, CCL14, CCL15, CCL16, CCL17, CCL18, CCL19, CCL2, CCL20, CCL21, CCL22, CCL23, CCL24, CCL25, CCL26, CCL27, CCL28, CCL3, CCL4, CCL5, CCL7, CCL8, CCN1, CCN2, CCN3, CCN4, CCN5, CCS, CCT5, CD109, CD14, CD160, CD163, CD164, CD177, CD1C, CD200, CD200R1, CD207, CD209, CD22, CD244, CD27, CD274, CD276, CD28, CD2AP, CD300C, CD300E, CD300LF, CD300LG, CD302, CD33, CD34, CD38, CD4, CD40, CD40LG, CD46, CD48, CD5, CD55, CD58, CD59, CD6, CD63, CD69, CD70, CD74, CD79B, CD83, CD84, CD8A, CD93, CD99, CD99L2, CDC27, CDC37, CDCP1, CDH1, CDH15, CDH17, CDH2, CDH3, CDH5, CDH6, CDHR1, CDHR2, CDHR5, CDKN1A, CDKN2D, CDNF, CDON, CDSN, CEACAM1, CEACAM21, CEACAM3, CEACAM5, CEACAM8, CEBPB, CELA3A, CEP164, CEP20, CEP43, CEP85, CERT1, CES1, CES2, CES3, CETN2, CFC1, CGA, CGREF1, CHAC2, CHEK2, CHGB, CHI3L1, CHIT1, CHL1, CHMP1A, CHRDL1, CHRDL2, CIAPIN1, CKAP4, CKMT1A, CKMT1B, CLC, CLEC10A, CLEC11A, CLEC14A, CLEC1A, CLEC1B, CLEC4A, CLEC4C, CLEC4D, CLEC4G, CLEC5A, CLEC6A, CLEC7A, CLIP2, CLMP, CLPP, CLPS, CLSPN, CLSTN1, CLSTN2, CLTA, CLUL1, CNDP1, CNPY2, CNPY4, CNST, CNTN1, CNTN2, CNTN3, CNTN4, CNTN5, CNTNAP2, COL18A1, COL1A1, COL4A1, COL6A3, COL9A1, COLEC12, COMP, COMT, COPE, CORO1A, COX5B, CPA1, CPA2, CPB1, CPE, CPM, CPPED1, CPVL, CPXM1, CR2, CRACR2A, CRADD, CREG1, CRELD2, CRH, CRHBP, CRHR1, CRIM1, CRIP2, CRIPTO, CRISP2, CRKL, CRLF1, CRNN, CRTAC1, CRTAM, CRX, CSF1, CSF2RA, CSF3, CST3, CST5, CST6, CST7, CSTB, CTF1, CTRB1, CTRC, CTSB, CTSC, CTSD, CTSF, CTSH, CTSL, CTSO, CTSS, CTSV, CTSZ, CX3CL1, CXADR, CXCL1, CXCL10, CXCL11, CXCL12, CXCL13, CXCL14, CXCL16, CXCL17, CXCL3, CXCL5, CXCL6, CXCL8, CXCL9, DAB2, DAG1, DAPP1, DARS1, DBI, DBNL, DCBLD2, DCN, DCTN1, DCTN2, DCTN6, DCTPP1, DCXR, DDAH1, DDC, DDR1, DECR1, DEFA1, DEFA1B, DEFB4A, DEFB4B, DFFA, DGKZ, DIABLO, DKK1, DKK3, DKK4, DKKL1, DLK1, DLL1, DNAJA2, DNAJB1, DNAJB8, DNER, DNMBP, DNPH1, DOK2, DPEP1, DPEP2, DPP10, DPP4, DPP6, DPP7, DPT, DPY30, DRAXIN, DRG2, DSC2, DSG2, DSG3, DSG4, DTX3, DUOX2, DUSP3, EBAG9, EBI3, ECE1, EDA2R, EDAR, EDIL3, EFEMP1, EFNA1, EFNA4, EGF, EGFL7, EGFR, EGLN1, EIF4B, EIF4EBP1, EIF4G1, EIF5A, ELOA, ENAH, ENG, ENO1, ENO2, ENPP2, ENPP5, ENPP7, ENTPD2, ENTPD5, ENTPD6, EPCAM, EPHA1, EPHA10, EPHA2, EPHB4, EPHB6, EPHX2, EPO, EPS8L2, ERBB2, ERBB3, ERBB4, ERBIN, EREG, ERP44, ESAM, ESM1, EZR, F11R, F2R, F3, F7, F9, FABP1, FABP2, FABP4, FABP5, FABP6, FABP9, FADD, FAM3B, FAM3C, FAP, FAS, FASLG, FBP1, FCAR, FCER2, FCGR2A, FCGR2B, FCGR3B, FCN2, FCRL1, FCRL2, FCRL3, FCRL5, FCRL6, FCRLB, FEN1, FES, FETUB, FGF19, FGF2, FGF21, FGF23, FGF5, FGFBP1, FGFR2, FGR, FHIT, FIS1, FKBP1B, FKBP4, FKBP5, FKBP7, FLI1, FLRT2, FLT1, FLT3, FLT3LG, FLT4, FMNL1, FMR1, FOLR1, FOLR2, FOLR3, FOSB, FOXO1, FOXO3, FRZB, FST, FSTL3, FUCA1, FURIN, FUS, FUT3, FUT5, FUT8, FXN, FXYD5, FYB1, GAL, GALNT10, GALNT2, GALNT3, GALNT7, GAS6, GBP2, GBP4, GCG, GCNT1, GDF15, GDF2, GDNF, GFAP, GFER, GFOD2, GFRA1, GFRA2, GFRA3, GGA1, GGH, GGT1, GGT5, GH1, GH2, GHRHR, GHRL, GKN1, GLB1, GLO1, GLOD4, GLRX, GLT8D2, GMPR, GNE, GNLY, GOLM2, GOPC, GP1BA, GP2, GP6, GPA33, GPC1, GPC5, GPKOW, GPNMB, GPR37, GRAP2, GRK5, GRN, GRPEL1, GSAP, GSTA1, GSTA3, GSTP1, GUCA2A, GUSB, GYS1, GZMA, GZMB, GZMH, HAGH, HAO1, HARS1, HAVCR1, HAVCR2, HBEGF, HBQ1, HCLS1, HDGF, HEBP1, HEXIM1, HGF, HGS, HK2, HLA-DRA, HLA-E, HMBS, HMOX1, HMOX2, HNMT, HNRNPK, HPCAL1, HPGDS, HS3ST3B1, HS6ST1, HSD11B1, HSP90B1, HSPA1A, HSPB1, HSPB6, HSPG2, HTRA2, HYAL1, HYOU1, ICA1, ICAM1, ICAM2, ICAM3, ICAM4, ICAM5, ICOSLG, IDI2, IDS, IDUA, IFNG, IFNGR1, IFNGR2, IFNL1, IFNLR1, IGF1R, IGF2R, IGFBP1, IGFBP2, IGFBP3, IGFBP4, IGFBP6, IGFBP7, IGFBPL1, IGSF3, IGSF8, IKBKG, IKZF2, IL10, IL10RA, IL10RB, IL11, IL12A, IL12B, IL12RB1, IL13, IL13RA1, IL15, IL15RA, IL16, IL17A, IL17C, IL17D, IL17F, IL17RA, IL17RB, IL18, IL18BP, IL18R1, IL18RAP, IL19, IL1A, IL1B, IL1R1, IL1R2, IL1RAP, IL1RN, IL2, IL20, IL20RA, IL22RA1, IL24, IL27, IL2RA, IL2RB, IL32, IL33, IL33R, IL34, IL36R, IL3RA, IL4, IL4R, IL5, IL5RA, IL6, IL6R, IL6ST, IL7, IL7R, ILKAP, IMPA1, ING1, INHBC, INPP1, INPPL1, IPCEF1, IQGAP2, IRAG2, IRAK1, IRAK4, ISLR2, ISM1, ITGA11, ITGA5, ITGA6, ITGAM, ITGAV, ITGB1, ITGB1BP1, ITGB1BP2, ITGB2, ITGB5, ITGB6, ITGB7, ITIH3, ITM2A, IVD, JAM2, JCHAIN, JUN, KAZALD1, KCNIP4, KDR, KEL, KIFBP, KIR2DL3, KIR3DL1, KIRREL2, KIT, KITLG, KLB, KLK1, KLK10, KLK11, KLK12, KLK13, KLK14, KLK4, KLK6, KLK8, KLRB1, KLRD1, KRT14, KRT18, KRT19, KRT5, KYAT1, KYNU, L1CAM, LACTB2, LAG3, LAIR1, LAIR2, LAMA4, LAMP2, LAMP3, LAP3, LAT, LAT2, LAYN, LBP, LBR, LCN2, LDLR, LEFTY2, LEP, LEPR, LGALS1, LGALS3, LGALS4, LGALS7, LGALS7B, LGALS8, LGALS9, LGMN, LHB, LHPP, LIF, LIFR, LILRA2, LILRA5, LILRB1, LILRB2, LILRB4, LILRB5, LPCAT2, LPL, LPO, LRIG1, LRP1, LRP11, LRPAP1, LRRC25, LRRN1, LSM1, LSP1, LTA, LTA4H, LTBP2, LTBP3, LTBR, LTO1, LXN, LY6D, LY75, LY9, LY96, LYAR, LYN, LYPD1, LYPD3, LYPD8, MAD1L1, MAEA, MAGED1, MANF, MANSC1, MAP2K6, MAP3K5, MAP4K5, MAPK9, MAPT, MARCO, MASP1, MATN2, MATN3, MAVS, MAX, MB, MCAM, MCFD2, MDGA1, MDK, MED18, MEGF10, MEGF9, MEP1B, MEPE, MERTK, MESD, MET, METAP1, METAP1D, METAP2, MFAP3, MFAP5, MFGE8, MGLL, MGMT, MIA, MICA, MICB, MIF, MILR1, MITD1, MLN, MME, MMP1, MMP10, MMP12, MMP13, MMP3, MMP7, MMP8, MMP9, MNDA, MOG, MPHOSPH8, MPI, MPIG6B, MPO, MRPL46, MSLN, MSMB, MSR1, MSRA, MSTN, MTPN, MUC13, MUC16, MVK, MYO9B, MYOC, MZB1, MZT1, NAAA, NADK, NAMPT, NBL1, NBN, NCAM1, NCAM2, NCAN, NCF2, NCK2, NCLN, NCR1, NCS1, NDRG1, NDUFS6, NECTIN2, NECTIN4, NEFL, NELL1, NELL2, NFASC, NFATC1, NFATC3, NFKBIE, NGF, NID1, NID2, NINJ1, NME3, NMNAT1, NOMO1, NOS1, NOS3, NOTCH1, NOTCH3, NPDC1, NPM1, NPPB, NPPC, NPTN, NPTX1, NPTXR, NPY, NRCAM, NRP1, NRP2, NRTN, NSFL1C, NT5C3A, NT5E, NTF3, NTF4, NTRK2, NTRK3, NUB1, NUCB2, NUDC, NUDT2, NUDT5, NXPH1, OBP2B, ODAM, OGFR, OGN, OLR1, OMD, OMG, OPTC, OSCAR, OSM, OSMR, OXT, P4HB, PADI2, PADI4, PAEP, PAG1, PAK4, PAM, PAMR1, PAPPA, PARK7, PARP1, PBLD, PCDH1, PCDH17, PCOLCE, PCSK9, PDCD1, PDCD1LG2, PDCD5, PDCD6, PDGFA, PDGFB, PDGFC, PDGFRA, PDGFRB, PDLIM7, PDP1, PEAR1, PEBP1, PECAM1, PFDN2, PFKFB2, PGF, PGLYRP1, PHOSPHO1, PI3, PIGR, PIK3AP1, PIK3IP1, PILRA, PILRB, PKLR, PLA2G10, PLA2G15, PLA2G1B, PLA2G2A, PLA2G4A, PLA2G7, PLAT, PLAU, PLAUR, PLIN1, PLIN3, PLPBP, PLTP, PLXDC1, PLXNA4, PLXNB2, PLXNB3, PM20D1, PMVK, PNLIPRP2, PNPT1, PODXL, PODXL2, POLR2F, PON2, PON3, PPCDC, PPIB, PPM1A, PPME1, PPP1R12A, PPP1R2, PPP1R9B, PPP3R1, PPY, PQBP1, PRCP, PRDX1, PRDX3, PRDX5, PRDX6, PREB, PRELP, PRKAB1, PRKAR1A, PRKCQ, PRKRA, PRL, PROC, PROK1, PRSS2, PRSS27, PRSS8, PRTFDC1, PRTG, PRTN3, PSG1, PSIP1, PSMA1, PSMD9, PSME1, PSME2, PSMG3, PSPN, PSRC1, PTEN, PTGDS, PTH1R, PTK7, PTN, PTPN1, PTPN6, PTPRF, PTPRM, PTPRN2, PTPRS, PTS, PTX3, PVALB, PVR, PXN, QDPR, QPCT, RAB37, RAB6A, RAB6B, RABEPK, RABGAP1L, RAD23B, RANGAP1, RARRES1, RARRES2, RASA1, RASSF2, RBKS, RBP2, RBP5, RCOR1, REG1A, REG1B, REG3A, REG4, RELT, REN, RET, RETN, RGMA, RGMB, RGS8, RHOC, RIGI, RILP, RNASE3, RNASET2, RNF41, ROBO1, ROBO2, ROR1, RP2, RRM2, RRM2B, RSPO1, RSPO3, RTBDN, RTN4R, RUVBL1, RWDD1, S100A11, S100A12, S100A16, S100A4, S100P, SAMD9L, SCAMP3, SCARA5, SCARB1, SCARB2, SCARF1, SCARF2, SCG2, SCG3, SCGB1A1, SCGB3A2, SCGN, SCLY, SCP2, SCRN1, SDC1, SDC4, SELE, SELP, SELPLG, SEMA3F, SEMA4C, SEMA4D, SEMA7A, SEPTIN9, SERPINA11, SERPINA12, SERPINA9, SERPINB1, SERPINB5, SERPINB6, SERPINB8, SERPINB9, SERPINE1, SESTD1, SETMAR, SEZ6L, SEZ6L2, SF3B4, SFRP1, SFTPA1, SFTPA2, SFTPD, SH2B3, SH2D1A, SHMT1, SIAE, SIGLEC1, SIGLEC10, SIGLEC15, SIGLEC5, SIGLEC6, SIGLEC7, SIGLEC9, SIRPA, SIRPB1, SIRT2, SIRT5, SIT1, SKAP1, SKAP2, SLAMF1, SLAMF6, SLAMF7, SLAMF8, SLC16A1, SLC27A4, SLC39A14, SLC39A5, SLIT2, SLITRK2, SLITRK6, SMAD1, SMAD5, SMARCA2, SMOC1, SMOC2, SMPD1, SMPDL3A, SNAP23, SNAP29, SNCG, SNX9, SOD1, SOD2, SORCS2, SORD, SORT1, SOST, SPARC, SPARCL1, SPINK1, SPINK4, SPINK5, SPINK6, SPINT1, SPINT2, SPOCK1, SPON1, SPON2, SPP1, SPRY2, SRC, SRP14, SRPK2, SSB, SSC4D, SSC5D, ST3GAL1, ST6GAL1, STAMBP, STAT5B, STC1, STC2, STIP1, STK11, STK24, STK4, STX16, STX4, STX6, STX8, STXBP3, SUGT1, SULT1A1, SULT2A1, SUMF2, SUSD1, SUSD2, TACC3, TACSTD2, TAFA5, TANK, TARBP2, TBC1D17, TBC1D23, TBC1D5, TBCB, TBCC, TBL1X, TCL1A, TCL1B, TCN2, TDRKH, TEK, TFF1, TFF2, TFF3, TFPI, TFPI2, TFRC, TGFA, TGFB1, TGFBI, TGFBR2, TGFBR3, TGM2, THBD, THBS2, THBS4, THOP1, THPO, THY1, TIA1, TIE1, TIGAR, TIMD4, TIMP1, TIMP3, TIMP4, TINAGL1, TJAP1, TLR3, TMPRSS15, TMPRSS5, TMSB10, TNC, TNF, TNFAIP8, TNFRSF10A, TNFRSF10B, TNFRSF10C, TNFRSF11A, TNFRSF11B, TNFRSF12A, TNFRSF13B, TNFRSF13C, TNFRSF14, TNFRSF19, TNFRSF1A, TNFRSF1B, TNFRSF21, TNFRSF4, TNFRSF6B, TNFRSF8, TNFRSF9, TNFSF10, TNFSF11, TNFSF12, TNFSF13, TNFSF13B, TNFSF14, TNNI3, TNR, TNXB, TP53, TP53INP1, TPMT, TPP1, TPPP3, TPSAB1, TPT1, TRAF2, TREM2, TREML2, TRIAP1, TRIM21, TRIM5, TSHB, TSLP, TSPAN1, TST, TXLNA, TXNDC15, TXNDC5, TXNRD1, TYMP, TYRO3, UBAC1, ULBP2, UMOD, USO1, USP8, UXS1, VAMP5, VASH1, VASN, VAT1, VCAM1, VCAN, VEGFA, VEGFC, VEGFD, VIM, VMO1, VNN2, VPS37A, VPS53, VSIG4, VSIR, VSTM1, VSTM2L, VTA1, VTCN1, VWA1, VWC2, VWF, WARS1, WAS, WASF1, WASF3, WFDC12, WFDC2, WFIKKN1, WFIKKN2, WIF1, WNT9A, WWP2, XCL1, XG, XPNPEP2, XRCC4, YES1, YTHDF3, ZBTB16, ZBTB17
